Paper: PMC5132076
Source: Rummagene, which extracts columns of genes from supplementary tables. Genes are given as human symbols even where the study used another organism, and not in the table's order.

Column: iovs-57-14-17_s01.xlsx-RetNet2015Final-Supplementary_Table_1_List_of_226_known_IRD_genes_analysed_in_this_study_listed_in_RetNet
Caption: Sequence variants present in genes (**Supplementary Table S1**)  Click here for additional data file
Genes (220): TIMM8A, TTC8, CACNA2D4, MFN2, RD3, MAK, JAG1, BBIP1, CFAP410, GRM6, ARMS2, MTRFR, RS1, TREX1, LRAT, RGS9BP, PAX2, TMEM237, TUB, FBLN5, RB1, ERCC6, CRX, RGS9, SAG, BBS4, TEAD1, GNAT2, PRPF8, PEX7, RPGR, ZNF423, PDE6G, NEK2, CFAP418, ATXN7, CEP164, CABP4, PCDH15, CA4, CIB2, HARS1, IDH3B, ELOVL4, OFD1, ARL6, CAPN5, OAT, MVK, BBS12, CDHR1, PRPF4, RP9, TSPAN12, RP2, EMC1, ITM2B, FZD4, SDCCAG8, INVS, C3, MKS1, ABCC6, ABCA4, C2, RP1L1, ADGRV1, TLR3, NR2E3, TIMP3, CSPP1, GNPTG, IMPDH1, CFH, PDE6C, OPA1, BBS1, ZNF513, CHM, ABHD12, RBP4, OPN1MW, TRPM1, UNC119, LZTFL1, CDH3, ADGRA3, USH1G, MT-ATP6, COL2A1, GUCY2D, GPR179, VCAN, NRL, RLBP1, PROM1, DMD, FSCN2, RPGRIP1, GNAT1, CNGA1, CRB1, RBP3, IMPG1, NDP, TRIM32, PCARE, BBS2, BEST1, RAX2, KIAA1549, PDZD7, RGR, IQCB1, KIZ, LRIT3, ADAMTS18, CNGB3, CNGA3, MYO7A, TTPA, PEX2, WDPCP, TOPORS, RPE65, PDE6H, RIMS1, PRCD, SNRNP200, EFEMP1, PITPNM3, PRPF31, KCNV2, SEMA4A, PHYH, CYP4V2, WFS1, PLA2G5, NPHP4, C1QTNF5, INPP5E, USH1C, ACBD5, SPATA7, RPGRIP1L, PRPF6, DTHD1, FLVCR1, IFT27, NR2F1, PRPF3, COL9A1, KIF11, OPN1LW, PRPH2, CFB, COL11A1, OTX2, WDR19, CDH23, HK1, RDH12, IMPG2, RDH11, HTRA1, MTTP, PANK2, KCNJ13, RAB28, LCA5, ALMS1, MKKS, TMEM126A, PGK1, USH2A, BBS5, GRK1, CLRN1, RHO, MFRP, CLN3, LRP5, GUCA1B, SLC24A1, CNNM4, OPA3, CACNA1F, RDH5, FAM161A, AHI1, TLR4, NMNAT1, PDE6B, PEX1, CERKL, KLHL7, RP1, EYS, TULP1, DHX38, PDE6A, TTLL5, CEP290, DHDDS, PCYT1A, OPN1SW, WHRN, NYX, IFT140, GUCA1A, MERTK, NPHP1, AIPL1, ROM1, CNGB1, HMCN1, ARL2BP, CC2D2A, NPHP3, ADAM9

Column: iovs-57-14-17_s03.xlsx-226RetnetDATA2P6M6A0ORout-Unnamed_1
Caption: remaining IRD variants (1266 exonic and 21 splice site), 561 variants were potentially pathogenic (**Supplementary Table S3**)  Click here for additional data file
Genes (152): PRPH2, EYS, KIAA1549, CNGB3, LRP5, RBP3, ADGRV1, RDH11, MYO7A, BBS12, CC2D2A, PDE6C, ELOVL4, MFN2, RP2, GUCA1B, TULP1, GRM6, ROM1, OTX2, DMD, LZTFL1, RPGR, RHO, CDH23, ABCA4, USH1G, PGK1, CSPP1, USH1C, VCAN, EMC1, MAK, RB1, IDH3B, CACNA1F, CAPN5, RP1, C3, GNAT1, PCDH15, FLVCR1, PEX2, ADGRA3, FSCN2, JAG1, CNNM4, CDH3, CNGA3, TLR4, TUB, KIF11, ATXN7, MKS1, HARS1, OPA1, EFEMP1, PROM1, CACNA2D4, RPE65, IFT140, KLHL7, WDR19, CA4, UNC119, RGS9, LRAT, AHI1, PCARE, RP1L1, IMPDH1, COL11A1, PITPNM3, RD3, BBS1, GUCY2D, RBP4, WHRN, PEX1, CEP164, OFD1, RS1, TREX1, PRPF31, CHM, SLC24A1, GPR179, PRPF6, PDE6A, PDE6B, SNRNP200, TTLL5, ZNF423, CYP4V2, NR2E3, RPGRIP1L, DTHD1, CNGA1, ADAMTS18, PHYH, CERKL, CEP290, KIZ, ALMS1, NPHP1, CRB1, OAT, RDH5, ZNF513, ABHD12, CLN3, PRPF3, CNGB1, USH2A, GNPTG, PANK2, ARMS2, ADAM9, NPHP3, CDHR1, HMCN1, TIMP3, DHX38, ERCC6, PRPF8, AIPL1, IMPG1, COL9A1, C2, TMEM237, NDP, TRPM1, IQCB1, MERTK, RIMS1, INVS, BBS2, GRK1, FBLN5, IFT27, COL2A1, HK1, NYX, KCNV2, NPHP4, ABCC6, MTTP, BEST1, RPGRIP1, RGR, WFS1, SAG
